Paper: PMC8253161
Gene lists read by software from the paper's tables and supplementary files (Rummagene). Names were converted to human gene symbols, whatever the organism studied; row order is not kept.

Column: Table_3.xlsx-male_RTK-Unnamed_0
Caption: Click here for additional data file
Genes (245): AKT1, AKT3, ARRB1, ARRB2, ATF2, ATF4, BDNF, BRAF, CACNA1A, CACNA1B, CACNA1C, CACNA1D, CACNA1E, CACNA1H, CACNA2D1, CACNA2D2, CACNA2D3, CACNB3, CACNB4, CACNG6, CALM1, CALM2, CALM3, CASP3, CD14, CDC25B, CDC42, CDS1, CDS2, CHP1, CHUK, CRK, CRKL, DAXX, DDIT3, DGKD, DGKE, DGKH, DGKQ, DUSP1, DUSP10, DUSP14, DUSP16, DUSP2, DUSP22, DUSP3, DUSP4, DUSP5, DUSP6, DUSP7, DUSP8, DUSP9, ECSIT, EGFR, ELK1, ELK4, FAS, FGF11, FGF12, FGF13, FGF14, FGF18, FGF2, FGF9, FGFR1, FGFR2, FGFR3, FLNA, FLNB, FLNC, FOS, GADD45A, GADD45B, GADD45G, GNA12, GNG12, GRB2, HRAS, HSPA1A, HSPA1B, HSPA1L, HSPA2, HSPA6, HSPA8, HSPB1, IKBKG, IL1R1, IL1R2, IMPA1, IMPA2, INPP1, INPP4A, INPP4B, INPP5A, INPP5B, INPP5D, INPP5K, INPPL1, IRS1, ITPK1, ITPKA, ITPKB, ITPR1, ITPR2, ITPR3, JUN, JUND, KIT, KRAS, LAMTOR3, MAP2K1, MAP2K2, MAP2K3, MAP2K4, MAP2K5, MAP2K7, MAP3K1, MAP3K11, MAP3K13, MAP3K14, MAP3K2, MAP3K3, MAP3K4, MAP3K5, MAP3K6, MAP3K7, MAP4K1, MAP4K2, MAP4K3, MAP4K4, MAPK1, MAPK10, MAPK12, MAPK13, MAPK3, MAPK8, MAPK8IP1, MAPK8IP2, MAPK9, MAPKAPK2, MAPKAPK3, MAPKAPK5, MAPT, MAX, MECOM, MEF2C, MKNK2, MRAS, NF1, NFATC2, NFKB1, NLK, NR4A1, NTF3, NTF4, NTRK1, OCRL, PAK1, PAK2, PDGFA, PDGFB, PDPK1, PI4K2A, PI4K2B, PI4KA, PI4KB, PIK3C2A, PIK3C2G, PIK3C3, PIK3CA, PIK3CB, PIK3CD, PIK3CG, PIK3R1, PIK3R3, PIKFYVE, PIP4K2A, PIP4K2B, PIP4K2C, PIP5K1A, PIP5K1B, PIP5K1C, PLA2G2A, PLCB1, PLCB2, PLCB4, PLCD1, PLCD3, PLCD4, PLCE1, PLCG1, PLCG2, PPM1A, PPP3CA, PPP3CB, PPP3CC, PPP3R1, PPP5C, PRKACA, PRKACB, PRKCA, PRKCB, PRKCG, PRKX, PTEN, PTPN5, RAC1, RAC3, RAF1, RAP1B, RAPGEF2, RASA1, RASA2, RASGRF2, RASGRP1, RASGRP2, RASGRP3, RASGRP4, RELA, RPS6KA1, RPS6KA3, RPS6KA5, RPS6KA6, RRAS, RRAS2, SOS1, SOS2, STK3, STK4, STMN1, SYNJ1, TAB1, TAB2, TAOK1, TAOK2, TAOK3, TCL1A, TCL1B, TGFB3, TGFBR1, TGFBR2, TNFRSF1A, TP53, TRAF2, TRAF6

Column: Table_3.xlsx-male_WNT-Unnamed_0
Caption: Click here for additional data file
Genes (107): APC, AXIN1, AXIN2, BTRC, CACYBP, CAMK2B, CAMK2D, CAMK2G, CCND1, CCND2, CCND3, CHD8, CHP1, CREBBP, CSNK1A1, CSNK1A1L, CSNK2A1, CSNK2A2, CSNK2B, CTBP1, CTBP2, CTNNB1, CTNNBIP1, CUL1, CXXC4, DAAM1, DAAM2, DVL1, DVL2, DVL3, EP300, FBXW11, FRAT2, FZD1, FZD10, FZD2, FZD3, FZD4, FZD5, FZD6, FZD7, FZD8, GSK3B, JUN, LEF1, LRP6, MAP3K7, MAPK10, MAPK8, MAPK9, NFAT5, NFATC1, NFATC2, NFATC3, NKD1, NLK, PLCB1, PLCB2, PLCB4, PORCN, PPARD, PPP2CA, PPP2CB, PPP2R1A, PPP2R5A, PPP2R5C, PPP2R5D, PPP2R5E, PPP3CA, PPP3CB, PPP3CC, PPP3R1, PRICKLE1, PRICKLE2, PRKACA, PRKACB, PRKCA, PRKCB, PRKCG, PRKX, PSEN1, RAC1, RAC3, RBX1, RHOA, ROCK1, ROCK2, RUVBL1, SENP2, SFRP1, SFRP2, SKP1, SMAD2, SMAD4, SOX17, TBL1X, TBL1XR1, TCF7, TCF7L1, TCF7L2, TP53, VANGL1, WNT2, WNT2B, WNT3, WNT5A, WNT5B

Column: Table_3.xlsx-male_TGF-BMP-Unnamed_0
Caption: Click here for additional data file
Genes (62): ACVR1, ACVR1C, ACVR2A, ACVR2B, AMH, BMP2, BMP4, BMP7, BMP8A, BMPR1A, BMPR1B, CDKN2B, CHRD, COMP, CREBBP, CUL1, DCN, EP300, FST, GDF6, ID1, ID2, ID3, ID4, INHBB, LEFTY1, LTBP1, MAPK1, MAPK3, NODAL, NOG, PITX2, PPP2CA, PPP2CB, PPP2R1A, RBL1, RBL2, RBX1, RHOA, ROCK1, ROCK2, RPS6KB1, RPS6KB2, SKP1, SMAD1, SMAD2, SMAD4, SMAD5, SMAD6, SMAD7, SMAD9, SMURF2, SP1, TFDP1, TGFB3, TGFBR1, TGFBR2, THBS1, THBS2, THBS4, ZFYVE16, ZFYVE9

Column: Table_3.xlsx-male_NOTCH-Unnamed_0
Caption: Click here for additional data file
Genes (44): ADAM17, APH1A, CIRSR, CREBBP, CTBP1, CTBP2, DLL1, DLL3, DTX1, DTX2, DTX3, DTX3L, DTX4, DVL1, DVL2, DVL3, EP300, HDAC1, HDAC2, HES1, HES5, HEY1, HEY2, HEYL, JAG1, JAG2, KAT2A, KAT2B, LFNG, MAML1, MAML3, MFNG, NCOR2, NCSTN, NOTCH1, NOTCH2, NOTCH3, NUMB, NUMBL, PSEN1, PSENEN, RBPJ, RFNG, SNW1

Column: Table_3.xlsx-female_RTK-Unnamed_0
Caption: Click here for additional data file
Genes (206): AKT1, AKT2, AKT3, ARRB1, ARRB2, ATF2, ATF4, BRAF, CACNA1D, CACNA1H, CACNA2D2, CACNB3, CACNB4, CALM1, CALM2, CALM3, CASP3, CD14, CDC25B, CDC42, CDS1, CDS2, CHP1, CHUK, CRK, CRKL, DAXX, DDIT3, DGKD, DGKE, DGKH, DGKZ, DUSP14, DUSP16, DUSP2, DUSP22, DUSP4, DUSP7, DUSP9, ECSIT, ELK1, FGF13, FGF14, FGF18, FGF2, FGFR1, FGFR2, FGFR3, FGFR4, FLNA, FLNB, FLNC, FOS, GADD45A, GADD45B, GNA12, GNG12, HRAS, HSPA1A, HSPA1B, HSPA1L, HSPA2, HSPA6, HSPA8, HSPB1, IKBKB, IKBKG, IMPA1, IMPA2, INPP1, INPP4A, INPP5A, INPP5B, INPP5D, INPP5E, INPP5J, INPP5K, INPPL1, ITPKA, ITPR1, ITPR2, ITPR3, JUND, KIT, KRAS, LAMTOR3, MAP2K1, MAP2K2, MAP2K3, MAP2K4, MAP2K5, MAP3K1, MAP3K11, MAP3K13, MAP3K2, MAP3K3, MAP3K4, MAP3K5, MAP3K7, MAP3K8, MAP4K1, MAP4K3, MAP4K4, MAPK1, MAPK10, MAPK12, MAPK14, MAPK3, MAPK7, MAPK8, MAPK9, MAPKAPK2, MAPT, MAX, MECOM, MKNK1, MKNK2, MRAS, MYC, NF1, NFATC4, NFKB1, NFKB2, NLK, NR4A1, NRAS, OCRL, PAK1, PAK2, PDGFB, PDGFRA, PDPK1, PI4K2B, PI4KA, PI4KB, PIK3C2A, PIK3C2B, PIK3C3, PIK3CA, PIK3CB, PIK3CD, PIK3CG, PIK3R1, PIK3R3, PIKFYVE, PIP4K2A, PIP4K2C, PIP5K1A, PIP5K1B, PIP5K1C, PLA2G12A, PLCB2, PLCB3, PLCB4, PLCD1, PLCD4, PLCE1, PLCG1, PLCG2, PPM1A, PPM1B, PPP3CA, PPP3CB, PPP5C, PRKACA, PRKACB, PRKCB, PRKCG, PTEN, PTPN5, RAC1, RAC3, RAF1, RAP1B, RAPGEF2, RASA1, RASA2, RASGRF2, RASGRP1, RASGRP2, RASGRP4, RELA, RPS6KA2, RPS6KA3, RPS6KA5, RPS6KA6, RRAS, SOS1, SOS2, SRF, STK3, STK4, STMN1, SYNJ1, TAB1, TAB2, TAOK1, TAOK2, TAOK3, TCL1A, TCL1B, TGFBR1, TNFRSF1A, TP53, TRAF2, TRAF6

Column: Table_3.xlsx-female_WNT-Unnamed_0
Caption: Click here for additional data file
Genes (92): APC, BTRC, CACYBP, CAMK2B, CAMK2D, CAMK2G, CCND1, CCND2, CCND3, CHP1, CREBBP, CSNK1A1, CSNK2A1, CSNK2A2, CSNK2B, CTBP2, CTNNB1, CTNNBIP1, CUL1, DAAM1, DAAM2, DVL2, DVL3, EP300, FBXW11, FRAT1, FRAT2, FZD10, FZD3, FZD5, GSK3B, LEF1, LRP6, MAP3K7, MAPK10, MAPK8, MAPK9, MYC, NFAT5, NFATC1, NFATC3, NFATC4, NKD1, NKD2, NLK, PLCB2, PLCB3, PLCB4, PORCN, PPARD, PPP2CA, PPP2CB, PPP2R1A, PPP2R1B, PPP2R5A, PPP2R5B, PPP2R5D, PPP2R5E, PPP3CA, PPP3CB, PRICKLE1, PRKACA, PRKACB, PRKCB, PRKCG, PSEN1, RAC1, RAC3, RBX1, RHOA, ROCK2, RUVBL1, SENP2, SFRP1, SFRP2, SIAH1, SKP1, SMAD2, SMAD3, SMAD4, SOX17, TBL1X, TBL1XR1, TCF7, TCF7L1, TCF7L2, TP53, VANGL1, VANGL2, WNT2B, WNT3, WNT5B

Column: Table_3.xlsx-female_TGF-BMP-Unnamed_0
Caption: Click here for additional data file
Genes (48): ACVR1, ACVR1C, ACVR2A, ACVR2B, AMHR2, BMP4, BMP8A, BMPR1A, BMPR1B, CREBBP, CUL1, EP300, FST, ID1, ID2, ID3, LTBP1, MAPK1, MAPK3, MYC, NODAL, PITX2, PPP2CA, PPP2CB, PPP2R1A, PPP2R1B, RBL2, RBX1, RHOA, ROCK2, RPS6KB1, RPS6KB2, SKP1, SMAD1, SMAD2, SMAD3, SMAD4, SMAD5, SMAD6, SMAD7, SMAD9, SMURF1, SMURF2, SP1, TFDP1, TGFBR1, THBS4, ZFYVE16

Column: Table_3.xlsx-female_NOTCH-Unnamed_0
Caption: Click here for additional data file
Genes (25): ADAM17, APH1A, CIRSR, CREBBP, CTBP2, DTX3L, DTX4, DVL2, DVL3, EP300, HDAC1, HDAC2, HES1, HEY2, JAG2, KAT2A, LFNG, MAML1, NOTCH1, NOTCH2, PSEN1, PSENEN, RBPJ, RFNG, SNW1
